Source: Rummagene, which extracts columns of genes from supplementary tables. Genes are given as human symbols even where the study used another organism, and not in the table's order.

Genes (231): ABCB1 ABI3 ACSM3 AKR1B10 AKR1B15 ALCAM ANXA1 ANXA3 ANXA5 AP1S3 ARHGAP44 ARHGEF4 ARL14 ARL4C AVPI1 BAIAP2L2 BASP1 BOK C6orf141 CA12 CA2 CAMKK1 CAMSAP2 CAP2 CAPN5 CAVIN3 CCDC92 CCL13 CCL2 CCN2 CD14 CD44 CD68 CELF2 CGNL1 CKAP2 CKB CLCA4 CLDN1 CLDN4 CLIC3 CLU CNN2 CRYBG1 CTSH CWH43 CXCL1 CXCL10 CXCL16 CXCL2 CXCL3 CXCL5 CXCL6 CXCL9 DAPK1 DDAH1 DYRK3 EMP1 EMP2 ENAH ENDOD1 EPHA2 EPHA4 EPN3 EPOP EPS8L1 ERCC5 EREG ETV5 EYA2 FABP5 FFAR4 FHL2 FKBP9 FLNA FMNL2 FOSL1 FUT2 FXYD3 GADD45B GASK1B GATM GCNT1 GCNT3 GGTA1 GJB3 GLIPR1 GPNMB GPR137B GPX2 GTSE1 HCAR2 HCAR3 HLA-DQA1 HLA-DQA2 HLA-DQB1 HLA-DQB2 HMOX1 HSPA1B HSPA2 HSPB1 HSPH1 HYAL1 ICA1 ICAM1 ID2 IFITM3 IL17RE IL1RN IL33 ILDR1 INKA2 IRF1 ITGA2 ITGAV ITGB4 ITPRIPL2 KCNN4 KIFC3 KLF7 KRT15 KRT18 KRT23 LAMA3 LAPTM5 LCN2 LDLR LGALS1 LPCAT4 LRG1 MDM2 MISP3 MRAS MSANTD3 MSLN MSN MST1R MTCL1 MUC3A MUC3B MUC4 MYH9 NAIP NFE2L3 NFKBIA NFKBIZ NOS2 NOXO1 OAS1 OSBPL5 P2RY2 P2RY6 PAQR8 PDZK1IP1 PHLDA1 PHLDA2 PIMREG PLAU PLAUR PLCD3 PLEKHS1 PLK2 PMEPA1 PPIC PPL PSRC1 PTGS2 RAB11FIP5 RAB15 RACK1 RALGAPA2 RBMS1 RGS19 RHOD RIPK2 RUNX1 S100A14 S100A4 S100A6 SAMD5 SCD SCEL SEMA7A SERPINB9 SH3BGRL2 SLC19A2 SLC39A10 SLC44A2 SLC60A1 SLC7A5 SLCO4A1 SLPI SOCS3 SORL1 SPATA6 SPP1 STX11 SULF2 SYT8 TCIM TCIRG1 TGFBI TGM2 TIMP2 TINAGL1 TLR4 TMEM184C TMEM43 TNF TNFAIP3 TNFAIP8 TNFRSF1B TNFSF9 TNIP3 TNNI2 TNNT2 TNS4 TRAM2 TRIM15 TRIM40 TSPAN4 TSPAN6 TUBA1A VAMP5 VIM VNN1 WFDC2 WWTR1 ZMAT3 ZNF296 ZNF703
Column: cd-25-0679_supplementary_table_s1_suppst1.xlsx-Sheet1-Unnamed_3

Genes (106): AGPAT2 AMN ANPEP AOC1 AQP7 AQP8 ASS1 C11orf86 C19orf33 CA2 CA4 CDA CDHR2 CDHR5 CES2 CFDP1 CLCA4 CLDN23 CLDN3 CLDN4 CLDN7 COXFA4L3 CTSA CYP3A4 CYP3A5 CYP3A7 CYP3A7-CYP3A51P CYSTM1 DUOX2 EFCAB5 EFNA1 ELF3 EMP1 ENTPD8 EPCAM FABP1 FXYD3 GCNT3 GDA GNA11 GPA33 GPRC5A GUCA2A GUCA2B HPGD HSD17B2 KRT18 KRT20 KRT8 KRTAP13-1 KRTAP13-2 KRTAP13-3 KRTAP13-4 LAMB3 LGALS3 LSR LYPD8 MALL MISP MS4A12 MUC13 MYH14 MYO15B MYPN NDRG1 NLN PDZK1 PEX26 PIGR PKIB PLAC8 PPP1R14D PRAP1 PRSS1 PRSS2 PRSS3 RETSAT RHOC SDCBP2 SECTM1 SERINC2 SFN SLC15A1 SLC26A2 SLC26A3 SLC44A4 SLC51B SLC5A11 SLC6A8 SMIM22 SPATS2L SPINT1 SPINT2 SRI ST14 TAC1 TJP3 TMEM150B TMEM171 TMEM37 TMEM45B TMEM54 TMIGD1 TRIM31 TSPAN1 TST
Column: cd-25-0679_supplementary_table_s1_suppst1.xlsx-Sheet1-Unnamed_6

Genes (159): ANLN AQP3 ARL13B AS3MT ATAD5 AURKB BIRC5 BRCA1 BUB1 BUB1B BUB1B-PAK6 C18orf54 CACNA2D2 CBFA2T3 CCDC15 CCNA2 CCNB1 CD200 CD44 CDC20 CDC25A CDC6 CDC7 CDK6 CDR2L CDT1 CELSR1 CENPH CENPI CENPK CENPM CENPN CEP78 CHAF1B CHEK1 CHRNA3 CHRNA5 CKAP2L CLCA2 CNTLN CTNNAL1 CYP1B1 DCLRE1B DENND5A DEPDC1 DHFR DHFR2 DOCK10 DSCAML1 DSCC1 DUSP10 E2F7 E2F8 ECT2 EIF2AK4 ELAVL2 ERCC6L ERG ESCO2 EXO1 FANCA FANCD2 FANCI FEN1 FIGNL1 FRZB FUT1 GINS1 GINS2 GTSE1 HELLS HS6ST2 IL17RB IQGAP3 KATNAL1 KIF11 KIF14 KIF18B KIF23 KNTC1 LRP8 MAD2L1 MCM10 MCM2 MCM6 MCM7 MDFIC MSH6 MTBP MYCN NAP1L1 NCAPG NCAPG2 NEIL3 NEK2 NPHP1 NRM NUP210 NUSAP1 OIP5 PAK6 PBK PDGFC PKIA PLK4 PMCH PMP22 POU2AF1 PRC1 PRIM1 PRSS21 PSAT1 PTGDR RAB11FIP3 RAD51 RAD51AP1 RAD54B RBL1 RETNLB RFC3 RGS10 RNASEH2A ROBO2 RRM1 RRM2 SACK1D SAMD5 SEMA4D SESTD1 SETD7 SLC24A3 SLC4A7 SLCO5A1 SLFN11 SLFN13 SMC2 SNX10 SORBS1 SPC25 STIL STOX1 STXBP1 SYNE1 TACSTD2 TCF19 TFPI TK1 TOP2A TROAP TYMS UBE2T UHRF1 ULK2 USP13 VANGL2 VRK1 WDHD1 WDR76 ZNF367
Column: cd-25-0679_supplementary_table_s1_suppst1.xlsx-Sheet1-Unnamed_7

Genes (54): AHNAK2 ANXA1 ANXA2 AQP3 CAP1 CAST CAV1 CD109 CD44 COL7A1 CST6 CSTA DDIT4 DHRS9 EMP1 F3 FLNA FRMD6 GAPDH GJB5 GPR87 HSP90AA1 ITGA3 KRT13 KRT15 KRT17 KRT19 KRT5 KRT6A KRT6B KRT6C KRT7 LDHB LY6D MT1A MT1B MT1E MT1F MT1G MT1H MT1X MT2A MTSS1 PKP1 PTPN13 S100A2 SACK1A SCEL SEMA3C SLC2A1 SLITRK6 SPRR1B SPRR3 YBX3
Column: cd-25-0679_supplementary_table_s1_suppst1.xlsx-Sheet1-Unnamed_8

Genes (301): ABHD12 ABRACL ACOT8 ADIRF ADISSP ADRM1 AHCY ALKBH3 ANO9 AREG ARFGAP1 ARFRP1 ARHGAP45 ARID3A ARL4A ARMC1 ASCL2 ASPSCR1 ASXL1 ATP5F1E ATP6V1H ATP9A AURKA AVL9 AXIN2 BCAP31 BCL2L1 BLCAP BNIP5 BOP1 C1GALT1C1 C2 C8orf33 CAPZA2 CARS2 CCDC34 CCDC85B CCL20 CCT6A CDC16 CDC25B CDK4 CDK5RAP1 CDK8 CEBPB CHCHD7 CHD6 CHMP4C COMMD6 COMMD7 COPS5 COX19 CPNE1 CRIPTO CSE1L CSNK2A2 CTNNBL1 CTSA CTSH CXCL14 CXCL3 CYB5B CYP2S1 CYP2W1 DAB2 DARS1 DCAF13 DDAH2 DDX27 DEFA6 DIDO1 DKC1 DNAJC15 DNAJC5 DNTTIP1 DPEP1 DPM1 DYNLRB1 EDEM2 EDN1 EEPD1 EIF2S2 EIF3E EIF3H EIF6 EMD EPB41L1 EPB41L5 EREG ERGIC3 ESF1 EXOSC5 FARP1 FASTKD4 FBL FERMT1 FGGY FMR1 FN1 FNTA FTL FUNDC2 GABRE GAL GGH GID8 GLA GNPDA1 GOLGA7 GPALPP1 GPCPD1 GPSM2 GTF2F2 GTF2IRD1 GTF3A HELZ2 HIBADH HM13 HSD17B10 HUS1 IFITM1 IFT52 IGBP1 IMMP2L IPO5 IRS2 KPNA3 KRT23 LAGE3 LAMP2 LAPTM4B LAS1L LCN15 LDHB LY6G6F-LY6G6D LYPLA1 MALSU1 MAPRE1 MCTS1 MED30 MED4 MICU2 MPLKIP MRGBP MRPL13 MRPS17 MRPS24 MRPS31 MYC NAA10 NAA20 NAE1 NCBP2 NCOA3 NDFIP2 NDRG3 NEK3 NELFCD NEU1 NFS1 NHLRC3 NIP7 NIT2 NKAP NKD1 NSDHL NUDT4 NUP42 NXT1 OGFR OSBPL2 OSER1 PAK1IP1 PAN3 PARD6B PCID2 PCIF1 PCMTD2 PDP1 PDPK1 PDRG1 PEPD PET117 PEX16 PFDN4 PGRMC1 PHF20 PIGU PLAGL2 PLCB4 PLIN2 PLTP PMEPA1 POFUT1 POLR1F PQBP1 PRAP1 PRELID3B PRKDC PROSER1 PROX1 PRPF6 PRR15 PRSS23 PSMA7 PSPH PTPRO QPRT RAB20 RAB22A RAB5IF RAE1 RALGAPB RALY RB1CC1 RBIS RBM39 RBMX2 RIDA RNASEH2B RNF113A RNF114 RNF170 RNF43 RNF6 RP9 RPIA RPN2 RPRD1B RPUSD1 RRP9 RRS1 RTF2 RUBCNL SCAND1 SCARB1 SCML1 SERINC3 SERPINE2 SINHCAF SLC20A2 SLC29A1 SLC2A8 SLC35H1 SLC38A5 SLC3A2 SLC52A2 SLC5A6 SLC7A6 SMIM26 SNRPB SNRPB2 SOX4 SPATA13 SPRYD7 STAU1 STK4 STRAP STX16 SUCLA2 SUPT20H SYS1 TBC1D4 TCF7 TIMM17B TIMM8A TIMP3 TNNC2 TOMM34 TOP1MT TP53RK TPD52L2 TPX2 TRAP1 TRIB3 TRPC4AP TSC22D1 TSPAN6 TXLNG TXNDC9 UBA2 UBAC2 UBE2C UCHL3 UCKL1 UPF3A UTP14A UTP23 UTP4 VAPB VBP1 VMA21 XRN2 YAE1 YTHDF1 YWHAB ZC3H13 ZDHHC9 ZFAND1 ZMYND8 ZNF503
Column: cd-25-0679_supplementary_table_s1_suppst1.xlsx-Sheet1-Unnamed_9

Genes (70): ADAM9 AGRN ANKRD36C ANXA1 AOPEP AQP3 ATL3 ATP1B1 BNIP3L C4BPB CA9 CCN1 CD55 CDC42EP1 CDKN2A CFD CLU COL16A1 COXFA4L2 CTNNBIP1 DEPP1 DNAJC10 DPYSL2 DUSP4 EGLN3 EPS8L1 F3 FUT8 GFUS IFI16 IFI6 KDELR3 KLK11 KRT7 LIPG LPIN1 LYZ ME1 MMP7 MUC17 MUC5AC MYOF PFKP PLAAT4 PMP22 PPP6R1 PRSS2 RAB15 RAMP1 RASL11A REG3A RGS10 RGS2 S100A13 S100P SDR16C5 SERPINB5 SEZ6L2 STIM2 SYTL1 TFF1 TFF2 TM4SF4 TMEM92 TNFRSF10B TPGS1 TRIM29 TVP23B TYMP WARS1
Column: cd-25-0679_supplementary_table_s1_suppst1.xlsx-Sheet1-Unnamed_10

Genes (12): APC BRAF FBXW7 KRAS RNF43 SMAD1 SMAD2 SMAD4 SOX10 SOX9 TCF7L2 TP53
Column: cd-25-0679_supplementary_table_s4_suppst4.xlsx-PDO_mutation_summary-Gene

Genes (6): ASCL2 DUSP6 EMP1 LAMC2 PLAUR SMOC2
Column: cd-25-0679_supplementary_figures_s1-s14_suppsf1.pdf-42-LGR5

Genes (8): ASCL2 CDX1 CDX2 HNF4G KRT6A KRT6B KRT7 KRT8
Column: cd-25-0679_supplementary_figures_s1-s14_suppsf1.pdf-43-Unnamed_1

Paper: PMC12877754
